Source: Rummagene, which extracts columns of genes from supplementary tables. Genes are given as human symbols even where the study used another organism, and not in the table's order.

Genes (581): CPNE1, MTERF2, ZNF620, PLK4, SAMD15, OXR1, POLQ, ANK3, ARGLU1, PIP5K1A, SLC25A5, SLC19A3, SLC39A14, SNX14, PAK1IP1, ZNF800, SLC27A6, BAZ2B, ELF1, PPM1K, FKBP14, RGS5, FZD2, SH2D4A, VPS26B, ZBTB38, VHL, B3GALT9, BMPR2, BRCA2, SOX13, GTF2E1, PRPF31, ZNF214, SENP6, USP38, CFAP210, SOCS6, ZNF629, PRSS23, DRC9, WRAP53, PAX3, ZNF227, ERC1, RIOX2, BAHD1, SLC12A5, GEN1, PDP1, CHMP3, WDR36, INCENP, AKIRIN2, ALG6, C10orf88, GNG11, PIGB, MMP15, AMIGO3, ZNF260, MTRF1, TBC1D31, ZNF501, TIMM21, ZNF786, ZC3H10, DHFR2, GRK4, CDK6, USP24, ANKHD1, RANGAP1, IFT46, TM2D2, TMEM184C, BBS10, TMUB2, AKT1S1, IGF2BP1, TMEM74, UBTD2, GPR161, DTYMK, DROSHA, NEK11, MTERF4, TRIM56, INTS10, TAF4, FBXL16, ZNF572, SCAND1, ZKSCAN4, GEMIN4, PLK1, C8orf48, GP1BB, SMPD1, C2orf42, PPP1R12A, RPL36AL, ZNF540, RHOG, GEMIN6, TFIP11, ANKRD36, TSLIG2, KANK1, MECOM, CDC42EP3, TENT5A, GAS2L1, MRAS, KCNG3, QKI, ZNF396, CHAMP1, MCUR1, WDR6, PHF7, PIK3R1, ZNF239, AMOTL1, GPN1, TTF1, CLP1, CLCN6, SERPINI1, ACADL, TSPYL4, SULT1C4, ALKBH4, DERL1, EGLN2, ZC3H18, TBC1D24, GOSR1, RPE, RNF128, ZNF518A, ZYX, SHISA8, ZNF646, EEFSEC, MYNN, TTC27, MRPS17, ALX4, COL13A1, TYSND1, CHD7, CHTF8, USP47, ZNF174, NCEH1, NEURL2, WHAMM, MORN1, PJA1, PXT1, CARF, ZNF121, PPP2R5E, SIRAL2, COPRS, HDDC3, SPRYD4, MRPL36, MPHOSPH6, ARL4D, METTL18, MAP3K8, PGM3, SETD1A, ZFX, DICER1, SHF, PISD, DCUN1D5, ARMC5, GDF7, PTEN, MON2, TEX2, TRIP11, GSKIP, USP44, PGBD4, PIGC, CAMSAP3, DPYSL2, COG5, ACBD6, FRAT1, ZNF777, PTER, PEX11A, EXO5, HIRA, ZDHHC5, SLC61A1, MGAT1, RAB9A, ZBTB24, TMEM80, MED11, ITGA8, EN1, OGFOD2, FJX1, TEX9, MGARP, SLC26A2, ZSWIM1, TANGO2, FLVCR2, HEXIM1, SLC49A4, MCFD2, RXRG, ARHGAP31, PDE4D, PFKFB3, ATAD2B, ISG20L2, UBQLN1, SLC10A3, FEN1, CAMKK1, LRBA, WDR25, SLC35G2, MDH1B, AAR2, THBS4, CCDC89, GPR176, SKIDA1, S1PR3, ZSWIM9, SOX9, ZNF607, KAT14, TRIM8, ANKRD31, SLC13A4, SLC35G1, KLHL31, PKD2, IQCK, AMD1, HID1, GPRIN1, SLC22A5, MTERF1, TRMU, SOX21, PTGES2, ZNF552, SIMC1, LEPROT, TSPAN5, TMEM69, ATP2C1, SCO2, MTERF3, TAF5, RNPC3, PABPC4L, THTPA, TACC1, EOMES, KCTD11, RAB28, KDM5A, ACAD11, ZNF75A, FBXO46, GLCE, TRMT10C, ZNF256, RELCH, AHCYL2, MMP17, BCL11A, NTPCR, PAK3, TNFRSF10D, ENPP4, MTRFR, SPRY1, DNAJC28, CLDN12, TCEAL8, VMP1, TRIM59, RELL2, ARLN, H1-0, MEGF9, HPS6, BEX1, VCAN, MRPS16, JMJD4, POLG2, QRFPR, TAF11, EXD3, HOXD8, CDO1, C4orf33, ZNF599, ZNF630, NUAK1, MIOS, PHAX, IFIT5, ZSCAN32, KDM8, FAM120C, ANKRD36C, SEC16A, SKIL, SYTL2, PNO1, HOXB7, MAD1L1, ZSCAN23, MCM2, AKTIP, PRMT6, DACH2, DSN1, CNPY2, CDPF1, SLC37A1, FIBIN, ENDOV, WDR81, PKDCC, SLC39A3, SMUG1, DHX34, FICD, PDP2, SETD9, RHBDD1, ATF7IP, FIGNL1, OMA1, ZXDC, MACIR, SNX18, PDE3B, ZNF687, TOP3A, SAC3D1, DGLUCY, NAT1, DUS4L, IMP3, TPRA1, ERCC6L, SLCO4A1, MBLAC2, ZFHX3, ZNF280B, GNAI1, CHST14, NBEAL1, ZNF843, RTN1, SMIM12, RIMBP3B, RMDN2, RAB21, ASB6, GLT8D2, DNAI4, SLC25A46, GALNT9, PIDD1, PI4KB, ZNF263, C8orf76, LMBRD2, DTX3, TST, WDR53, MTA2, AQP11, CFLAR, C1GALT1C1, RBM45, HYAL2, XYLB, PSMA1, PPARA, MIEF1, CBLL1, DNAAF10, RAB40C, TOM1, ZNF7, MOCS3, ZNF594, MED17, APBB3, OPN3, MAP3K11, EFL1, DMC1, METTL2B, CFAP263, APOL2, HASPIN, C2orf68, LOX, SRGAP3, FAS, ZNF75D, UBE2I, ZNF717, BANF1, SNX9, IGBP1, TRIAP1, SLC33A2, DDI2, ZBTB45, CAMK2D, FAM43A, SALL1, PDSS2, GBE1, DNAAF2, KNOP1, HARBI1, POM121C, COMMD7, MED7, ZXDB, ZSCAN9, MGA, ELOA, TK2, SMN1, PRNP, KLHL42, DNTTIP2, C17orf100, PRTG, EHD3, LRRC45, DUSP4, ZC2HC1C, MOK, RLF, CSNK1G3, ZMYND11, ZNF589, MYBBP1A, PIGW, SYPL2, EMC1, TLNRD1, MTUS1, PTPDC1, MRPS24, GPRIN3, CYREN, TRAM1L1, ZBTB25, VPS13C, MADD, ARL4A, ZNF846, SLC16A2, NDC80, MPHOSPH10, ACAT2, GPX8, OXGR1, TLCD5, TTC23, P2RY1, SYN1, LCMT2, PRMT2IP, TMEM165, GVQW3, EIF5, GBA2, FASTKD5, TMEM131, EIF3B, SLC35C1, MIXL1, GCC1, TSC22D1, ACTRT3, NFATC1, CDC42EP2, WDR73, TYW2, CYB561A3, IKBKG, LRRC28, SFT2D2, PORCN, OXSM, PIGM, NDUFC1, TMEM115, ALKBH2, QNG1, C12orf76, KBTBD8, EBAG9, PGM1, CDC42EP4, HMGXB3, FANCG, IPO13, FGF2, LIG4, LYSMD4, NAP1L1, TUSC1, SNRNP35, SLAIN2, SOCS2, GALNTL6, AMMECR1, PAWR, PCDH18, CASP8, FEZ2, FAM120A, SETMAR, SLC67A2, SYNC, CDK16, MAP3K13, NCDN, RPRM, REEP4, CEBPB, MAN2A1, C5orf24, MARVELD2, DOCK4, CNOT10, GTF3C4, GZF1, ROCK2, TMEM267, ABCD3, HPS1, ZNF268, ITPRIPL2, DTX2, ADM, CCDC71L, SLC25A51, MDM2, PHOSPHO2, ESCO2, CNST, ZNF48, ANKEF1, PUS3, FAT1, MAP6D1, INO80, C6orf141, PLPP7, BBS12, RUNX3
Column: 41467_2021_25105_MOESM7_ESM.xlsx-m6A_up-Unnamed_3
Caption: We next determined whether m6Am and **5**  Supplementary Data 5

Genes (55): NFKB1, FASTKD1, TSC22D1, SYNC, NR2F2, KLHL41, RDH10, ACAT2, ARSG, MAML3, OTULINL, TMEM11, CPNE1, MFAP3, ZBTB45, JMJD4, ZNF239, SLC61A1, GALNT4, ARL4A, SLC35B2, CENPN, PANX1, WRN, EIF3B, ZFHX3, APOE, MIOS, CDKN2C, RNF145, ZNF638, PLSCR3, GALNT9, ERICH5, GZF1, MOCS3, DNAJC28, SLC10A3, RPL36AL, ASTE1, OXGR1, ZNF75A, AMFR, PORCN, EGLN2, LIG4, MYG1, GP1BB, CLP1, LSM10, KCNJ8, PIGB, VMP1, ZIC2, ISG20L2
Column: 41467_2021_25105_MOESM7_ESM.xlsx-m6A_down-Unnamed_3
Caption: We next determined whether m6Am and **5**  Supplementary Data 5

Genes (341): ARV1, PNP, ZNF749, UBE2V1, ZWILCH, EXTL2, TBCK, SEC22B, CUL4B, SRSF7, ZNF385B, BOC, SPAG7, MED6, PARP4, TVP23B, SAV1, ZGPAT, ZNF611, RNF185, SLC35B3, APOBEC3C, TAGLN2, H4C11, PPP1R12A, DMXL1, C1orf21, YY1, RNF103, DDIT3, DNAJC21, H2BC21, NDUFA2, CFAP119, MBNL2, SAPCD2, CAST, PGM2, GET1, SFXN1, BARHL2, HPS3, ELP1, SCAF4, NBPF3, BANP, TANK, PDLIM7, PRPF40A, NFATC2IP, RIN3, HDAC8, CHD2, ERC1, BTRC, SETD4, S100A10, PSPC1, EXOC8, FZD6, HOXB3, ZSWIM7, OIP5, STX16, PDLIM5, AHSA1, BOLA1, CCDC82, ECT2, NME7, BSDC1, TRAPPC8, LIG1, NFATC4, RAB5A, KMT5B, S100A13, MORN1, ALCAM, INSIG2, L3MBTL3, HK2, VPS16, CHMP2A, PAICS, KRIT1, IMPA2, TATDN2, YBX1, SRSF1, CTBP2, TRRAP, PPRC1, OSBPL2, SLC30A5, PTCH1, MPZ, PRPS1, CERS6, GPC6, CMAS, ZNF507, CLASP1, CD151, CCDC85C, DNAJC2, ALDH3A2, OGA, ACOT8, PPP4R3A, PPP2R2A, NAA16, SLC2A1, FKTN, MEF2C, AEBP2, CFAP298, SLC38A2, SIN3A, NCBP1, UMAD1, NPAS2, TOX4, CENPP, MRPS28, RAB2B, COX11, TASOR, EXOSC2, QKI, PAK1, YME1L1, MTDH, BMP6, ANGEL2, LUZP1, KATNA1, IKZF5, SC5D, BPTF, DDX41, PTCD1, YAP1, ACBD6, KAT7, ZNF48, PCF11, TOR1A, TMEM94, ENOX2, RPL7L1, FOXJ3, POLR3GL, H2BC5, SLC10A7, LONP1, GPC3, ANKRD13C, ZNF566, ATG3, MAP4K3, KDM2B, DCAF8, HSDL2, ABHD18, KIFBP, RFX3, LRRIQ3, MTFR2, ANAPC5, PPIL3, LRRC34, DSE, QTRT2, STC2, HEY1, CDC50A, MFGE8, NFAT5, ARSA, RIBC1, ALG2, ZZZ3, CHMP3, STYXL1, JARID2, TMEM263, SLU7, BHLHE40, USP11, ALG3, TEAD1, PDSS1, PCNP, KHSRP, JADE3, MYLIP, RNF139, HES1, KAT5, MAN2C1, RND3, CARNMT1, SCLY, POU3F3, THAP9, CAPZB, TERF1, TMEM39A, PTPRG, SCMH1, CCDC14, AARS1, ATRNL1, RUFY2, DBF4B, NCOA2, KLHL13, HIPK2, PDCD4, SATB2, ZSCAN16, DHCR7, ENTPD4, STMN1, MLEC, ECHDC1, GPSM1, RABGEF1, GTF3C2, SEZ6L2, DUSP18, TMSB4X, TSLIG1, FAM91A1, ILRUN, UBE2R2, ARIH1, ENO2, CCDC125, MOK, SULF1, PNN, SLC68A1, MICOS10, LRRC40, LCLAT1, KRAS, RAB3A, ATF3, SLC24A1, CCNL1, RBM10, PGAM1, VPS45, PTMA, TMEM45A, FAM8A1, CASP2, NBL1, BANF1, DHX36, DTNA, MFSD11, DDX28, MAP2K1, ALKBH3, AP1S1, SAP30, ZFP91, KLC1, ZNF503, KIAA0586, COPB2, NCOA6, THUMPD1, CCDC34, CEP78, TRIM23, PHC3, NFATC3, CALD1, DPM3, DHX57, TMEM128, MRPL50, TMUB2, MDK, TSHZ1, NAMPT, NSUN6, THOC2, DSC2, KMT2E, HAUS6, FPGT, EXOC5, EXOSC8, HERC3, MAN1B1, NFYC, MAGOHB, CAPZA2, NHLRC2, TRAF3IP2, ATRIP, PPP4R3B, EMG1, FBXO25, MTREX, ZNF791, ARHGAP12, FOXD1, ADAM10, IGF1R, NAA30, ROBO1, BKGD, NEK2, CPSF6, IQSEC1, RESF1, ARPP19, TRAPPC3, INO80E, KBTBD6, DNAJC14, DHX15, CDIPT, KNSTRN, CERT1, ITSN1, RSRC2, MANF, PLA2G12A, IFT27, UBE2H, SS18, DNAJC12, PRMT3, VAMP1
Column: 41467_2021_25105_MOESM7_ESM.xlsx-m6Am_up-Unnamed_3
Caption: We next determined whether m6Am and **5**  Supplementary Data 5

Genes (26): MAPK1IP1L, SLC25A5, RO60, LBHD1, NCOA5, DNAJB1, SLC17A5, INHBC, ABCF2, DLX6, PTP4A1, KIF3B, TMEM107, DDT, PCGF2, MFSD11, SZRD1, CNFN, ZNF644, ZIC2, TMPO, PHF23, DHRS4, FABP5, ZCCHC3, VCF1
Column: 41467_2021_25105_MOESM7_ESM.xlsx-m6Am_down-Unnamed_3
Caption: We next determined whether m6Am and **5**  Supplementary Data 5

Paper: PMC8346571 (part 2 of 2)
